Paper: PMC5683650
Gene lists read by software from the paper's tables and supplementary files (Rummagene). Names were converted to human gene symbols, whatever the organism studied; row order is not kept.

Column: pgen.1007045.s004.docx-0-Unnamed_1; pgen.1007045.s005.docx-0-Unnamed_1; pgen.1007045.s003.docx-0-Unnamed_1
Caption: also nominally significantly associated (OR = 1.84, P = 0.04) with APOE ε4 non-carriers (**S4 Table**)  Burden test for APOE ε4 non-carriers from unrelated KANL and sporadic ADSP datasets.(DOCX)  Click here for additional data file
Genes (30): APP ATP13A2 CHMP2B DNAJC16 EIF4G1 FBXO7 FUS GIGYF2 GRN HTRA2 LRRK2 MAPT OPTN PARK7 PFN1 PINK1 PLA2G6 PRKN PRNP PSEN1 PSEN2 SNCA SOD1 SQSTM1 TARDBP TBK1 UBQLN2 UCHL1 VCP VPS35

Column: pgen.1007045.s002.docx-0-Unnamed_1
Caption: datasets except for PARK2 p.(Glu34fs), which was nominally more frequent in the unrelated dataset (**S2 Table**)  Differential frequency test (Fisher and Chi-Squared) for pathogenic variants.(DOCX)  Click here for additional data file
Genes (9): APP GRN MAPT PINK1 PRKN PSEN1 PSEN2 TARDBP VCP
